Paper: PMC5137434
Source: Rummagene, which extracts columns of genes from supplementary tables. Genes are given as human symbols even where the study used another organism, and not in the table's order.

Column: supp_gkw763_nar-01431-x-2016-File010.xlsx-Table_S1-Table_S1_List_of_primers_used_in_qPCR
Caption: SUPPLEMENTARY DATA
Genes (15): ACTB, ACTG1, AP2M1, DNAJB1, DNM2, EGR1, FOS, GAPDH, HBB, PHLDA2, RPLP0, SOCS3, TGM2, TSG101, VPS28

Column: supp_gkw763_nar-01431-x-2016-File010.xlsx-Table_S5-Unnamed_4
Caption: SUPPLEMENTARY DATA
Genes (97): ACTB, ACTG1, ARL5B, B4GALT1, BHLHE40, BTBD19, BZW1, CCDC85B, CCN1, CCNL1, CDKN1A, CNN2, CSNK1E, CSRNP1, CSRP1, DGKD, DNAJB1, DUSP2, DUSP5, EGR1, EPHA2, EPPIN, EPPK1, ETF1, EZR, F3, FASN, FOS, FOSL1, FOSL2, FZR1, GADD45B, GPRC5A, GRAMD1B, GUK1, HELZ2, HSPA8, ID1, IER2, IER3, IL17C, ITGA3, ITGB1, JUN, KLF10, KLF2, KLF6, KRT18, KRT7, KRTAP5-5, MAFF, MAMSTR, MAT2A, MCL1, METRNL, MIDN, MT2A, MYADM, MYH9, MYL12A, NR4A1, NR4A2, NR4A3, ODC1, OR1M1, OR2J2, OR5K2, PHLDA2, PKM, PLAUR, PLEC, PTGS2, RASIP1, RHOB, S100A6, S100P, SERPINB1, SKI, SLC16A3, SLC20A1, SOCS3, SOWAHC, TGM2, TNFAIP2, TNS4, TPM4, TPT1, TRIB3, TRIM31, TXNIP, UBC, VASP, VN1R4, WDR1, ZC3H12A, ZFP36, ZYX
